Paper: PMC6301766
Source: Rummagene, which extracts columns of genes from supplementary tables. Genes are given as human symbols even where the study used another organism, and not in the table's order.

Column: pone.0209160.s014.xlsx-Sheet1-Unnamed_5
Caption: genes to the 8 lead SNPs were identified using dbGap and are shown in **S4 Table**  Traits with significant evidence of association with closest gene to suggestive stress-sensitive hits.The closest genes to SNPs associated with stress-sensitivity at suggestive significance levels have prior evidence of association in dbGAP with a wide range of neuropsychiatric traits such as schizophrenia, bipolar disorder, attention deficit disorder with hyperactivity, mental competency, intuition, sleep or alcohol drinking.(XLSX)  Click here for additional data file
Genes (6): WWOX OPCML KIAA1217 TLL2 ZNF366 ANO4

Column: pone.0209160.s015.xlsx-Sheet1-S5_Table_Top_25_hits_from_gene-based_analysis_of_GWIS_meta-analysis
Caption: only gene achieving genome-wide significance (p = 1.48x10-7; Bonferroni-corrected significance threshold p < 2.79x10-6; **S5 Table**)  Top 25 hits from gene-based analysis of GWIS meta-analysis.(XLSX)  Click here for additional data file
Genes (24): LIMK2 PRKCD DGKZ ABCG1 PRKG1 ABCA2 F2 CBR4 PPARA PHF3 SMARCA4 ZFYVE28 FUT7 ABCC10 ZNF366 LATS2 MYOM3 ATG13 MDK LCE3D PTPN3 AMBRA1 ANO4 CFAP299

Column: pone.0209160.s012.xlsx-Sheet1-Unnamed_11
Caption: = 8.9x10-6–5.1x10-7 (summary statistics available in S1–S3 Files; Meta-analysis: Table 1; UKB and GS:SFHS: **S2**)  Top 10 SNPs from GWIS on UK Biobank.(XLSX)  Click here for additional data file
Genes (6): EYS ZDHHC7 OPCML PLCXD3 ARHGAP21 PHF3
